Paper: PMC5920493
Gene lists read by software from the paper's tables and supplementary files (Rummagene). Names were converted to human gene symbols, whatever the organism studied; row order is not kept.

Column: ol-15-05-7914.nxml--Unnamed_0
Caption: of individual GBP family gene mRNA expression was tested using the Pearson correlation coefficient (**Table I**)  Co-expression of GBP family at mRNA levelGenesGBP1GBP2GBP3GBP4GBP5GBP6
Genes (6): GBP5, GBP4, GBP2, GBP1, GBP6, GBP3
